Paper: PMC7221163
Gene lists read by software from the paper's tables and supplementary files (Rummagene). Names were converted to human gene symbols, whatever the organism studied; row order is not kept.

Column: fphys-11-00398.nxml--Unnamed_0
Caption: brain, and only a small fraction of the available QTAP data is summarized in **Table 1**  Protein expression level (pmol per mg protein) in brain microvessels and choroid plexusGeneABC transportersABCB1ABCG2SLC transportersSLC2A1SLC7A5SLC3A2SLC7A1SLC16A1SLC1A3ReceptorsINSRTFRCStructural proteins/enzymesCLDN5GGT1Non-endothelial cell proteinsaGFAPCSPG4CNPSYP
Genes (16): CLDN5 ABCB1 TFRC SLC7A1 GFAP GGT1 CNP SLC1A3 SLC3A2 SLC2A1 SLC16A1 SYP SLC7A5 INSR CSPG4 ABCG2
